Paper: PMC5708077
Gene lists read by software from the paper's tables and supplementary files (Rummagene). Names were converted to human gene symbols, whatever the organism studied; row order is not kept.

Column: 13041_2017_335_MOESM1_ESM.docx-3-Gene
Caption: arrays; the details of the subjects are described as the first set in Table **1**  Number of CNVs in 72 individuals. Table S2. Number of CNVs on autosomal chromosomes in controls and subjects with MSA-C or MSA-P. Table S3. Chromosome numbers at which the 311 CNVs related to MSA were located. Table S4. Details of the 29 CNVs as obtained by cluster analysis. Table S5. Details of the 12 verified CNVs. Table S6. Large CNVs identified in this study. (DOCX 97 kb)
Genes (19): ABCA3, ABR, AP2A2, ATP6V0C, CASZ1, COL4A2, EXOC2, HOXC4, KIF5A, MADCAM1, MDGA1, MUC4, NCOR2, PCMTD2, PIK3C2B, RASA3, SNED1, TFRC, ZNF160

Column: 13041_2017_335_MOESM1_ESM.docx-5-Gene; 13041_2017_335_MOESM1_ESM.docx-7-Gene
Genes (11): CHODL, CTDSPL, EYA1, GALNT13, GALNTL6, LARGE1, MALRD1, NCOA7, SLC25A24, SNRPN, TXLNB
